Paper: PMC3366191
Gene lists read by software from the paper's tables and supplementary files (Rummagene). Names were converted to human gene symbols, whatever the organism studied; row order is not kept.

Column: v1.xml-Table_1-GeneName
Genes (9): STAT2, IFNB1, OAS2, IRF7, IRF3, IRF1, STAT1, IRF9, EIF2AK2
